Paper: PMC12095026
Gene lists read by software from the paper's tables and supplementary files (Rummagene). Names were converted to human gene symbols, whatever the organism studied; row order is not kept.

Column: Table3.xlsx-Sheet1-165_differential_gene_expression_data
Genes (161): SLC38A2, CSF1R, MAFF, IRF2BP1, LRRC17, HBB, CD163, IFI44L, ISLR, SERPINE1, LTBP2, TPPP3, TMEM165, DERL2, NPPA, FMOD, C6, SLCO4A1, SOD3, COMP, PTPN9, BMP10, IL33R, SELE, ECM2, PPRC1, GALNT14, PENK, EIF1AY, HMGN2, MYOT, APLP1, NFASC, HSPB6, AMD1, GZMK, PPP1R14B, LSAMP, HTR2B, PCYOX1L, CFH, A4GALT, HOPX, LUM, H2BC12L, ADGRG1, COL1A2, SH3GL2, TSPYL2, PLA2G2A, MCM3AP, COLQ, USP9Y, ITPR3, LYVE1, HK2, VPS13D, CBLN1, MFAP4, BCAM, NR0B2, CYP4B1, GLT8D2, SCD, ETNPPL, SCGB1D2, ASPN, EGFL7, JCHAIN, LIPG, MXRA5, CACNB1, PPP1R3C, TRMT5, OGN, NOS3, SVEP1, NR4A3, FBLN2, OSMR, COL3A1, TEAD4, P3H2, PRELP, ADAMTS9, KIT, SLC20A2, CCL2, BMP4, ARL4A, KCNIP2, KCNN3, COL21A1, CYP46A1, MYC, RERGL, NCAM1, FAP, NAP1L3, FLNC, TMEM158, MME, OMD, HTRA1, NFKBIB, PLIN2, RPS4Y1, PTX3, MT1M, THBS1, FOSL1, TNNT1, KLHL41, GCGR, LMCD1, SERPINE2, NAMPT, FCGBP, CXCL12, CCL5, RGS4, CCN2, PTN, APOA1, RARRES1, MYH6, CRYM, VARS1, FBLN5, C14orf132, THBS4, AQP3, GLRX2, HSPA2, MT4, NBL1, P2RY6, OGDHL, FCN3, AEBP1, SCUBE2, CNN1, SFRP4, TNMD, SERPINA3, UCHL1, PHLDA1, FXYD1, IL4R, DDX3Y, SLC37A4, ANKRD2, CLC, SIK1, CTF1, PCDHGA8, FADS3, ENO2, KDM5D, FRZB, PAMR1

Column: Table4.xlsx-Sheet1-967_genes_in_the_blue_module
Genes (953): NR2F6, TM7SF3, FAM135A, NFIA, RHOBTB2, NUP188, MYCBP2, NCKAP1, FEM1B, MCU, XPR1, TXNL4B, PRCC, HSP90AA1, ALG3, TEX2, TEAD1, SMARCA2, CPED1, TSPAN9, PSMD14, ROR1, SPOP, ZMPSTE24, RAN, MTSS2, MEIS2, SLC31A1, MAP4K4, AK2, FGFRL1, GJC1, BLTP2, FEM1C, GAB1, NF2, SRPRB, ANKRD13A, CRKL, FAM168B, SLC7A6, PRDX6, SMCO4, FNTA, AGT, AATF, MYL12A, GDI2, CHMP4B, GLT8D2, SDC2, RTRAF, GATM, ZNF460, TXNL4A, PDZD8, WASHC4, PPP3CC, JMJD6, PPP2R2A, KPNA2, DNAJA4, MCFD2, NOL7, YWHAQ, DPM3, PLXDC1, RABGGTB, PBX1, FAM120AOS, ATG4D, ZFYVE16, EFEMP2, RHEB, AMFR, DNAJC3, RBM23, FBXL20, RPF1, TRAK2, PACSIN2, VAMP7, MAP2K1, FRMD4B, ANTXR1, IFI44L, NUMA1, ACTR3, ENTPD6, FBXO8, TSC22D2, CETN2, PTPN1, CTNNB1, VAPA, QSER1, CPQ, MXRA5, EIF3J, TCF4, FLNC, FAXDC2, ZNF525, UBE2Q1, SHMT2, CCNC, HLA-F, VPS52, ZDHHC3, TBC1D23, PARD3, MEF2D, SLC35F5, TNRC6B, DENND4B, FOXJ2, PAIP1, GALNT11, SUN2, EMC7, UBFD1, GNA11, ATP8A1, MFAP3, ERO1A, RANGAP1, CAT, FIP1L1, WARS1, TXNRD1, PRDX1, DCBLD2, LARGE1, WDR74, TSPAN4, LRP4, VPS13D, FGF1, GPX3, ATP6V0C, B4GALT3, TRA2B, VTA1, ABITRAM, RNF38, GTF3C2, DYNLT3, CCND2, TSC1, EDIL3, LYSMD3, ARL5B, TMEM109, UBAP2, TBCK, VPS4A, FLOT2, CDC37L1, RNF41, THOC5, RNF10, COL12A1, EDC4, CUL3, RND3, MAVS, ARFGAP3, DHX29, PLD3, ERV3-1, FAM89B, DEDD, RUBCN, BLOC1S6, USP31, TRAK1, MYPN, B2M, UFM1, TUBB4B, SERINC5, RERE, PDE1A, TINF2, OCRL, PODN, SLC35E1, TPST2, ADIPOR1, TGFB2, TMEM167A, JKAMP, RTL8A, ABCF1, TUBA4A, EIF3F, ANKRD28, HNRNPR, CYYR1, LTBP3, TMX4, TRAFD1, MRPL18, KLF13, ABCC1, GNPDA2, SPRYD3, CD81, CLIP1, AKIRIN2, SCN7A, ATF2, DDA1, CARM1, GAS6, ARRB1, EIF3D, RBM5, TBC1D15, ACP2, ITGA5, COPZ2, HNRNPAB, VPS29, MEIS1, CLSTN1, VRK2, ZMAT2, RNF220, IGFBP5, TMEM127, MTSS1, RMC1, HUS1, MAP2K4, PHF20L1, ZNF280D, CANX, ARID1B, NAA15, ZC3H18, HNRNPA0, PSMA4, KPNA1, POPDC2, STYX, SELENBP1, DEGS1, ERP44, RNF34, MAPRE1, KRT8, UBE3C, ENY2, TMEM33, PLEKHA2, SLC25A28, SMAD1, NIPA2, SLAIN2, SLC30A6, HLTF, VPS37A, TAF7, NRN1, CDC73, MXRA7, ST3GAL1, NCBP2, UCHL3, FHL1, DNAJB4, POLI, RNF115, ARAF, ADGRD1, SSR3, TPR, ARHGAP31, WDR77, H1-0, GSN, EPC2, ZZZ3, VAMP3, MAGED2, PSMD8, TRIB1, YARS1, SIKE1, UBE2V1, PSMA3, MTREX, POMP, KDR, ATP2B4, ZNF121, IPO5, TOR1AIP2, NHSL1, SPTBN1, FSTL3, NSMCE1, FAM20B, SAMTOR, ENTPD4, CDC26, WDR13, EIF2B4, BCCIP, KPNA3, NUP58, INSR, EPN2, CSNK1A1, NPLOC4, MARK3, UBALD1, DLG1, NIP7, ST6GALNAC4, USP12, LPCAT3, PHTF2, TMEM185B, ABHD2, HSF2, PLCG1, SNRK, SSB, FYTTD1, RSL1D1, TMEM254, ABRA, TMEM87A, ADAM19, TSPAN14, ING4, INSYN1, COPB1, SEC23A, PLEKHB2, PSMD5, CD59, KLHDC8B, ZC3H6, EIF1AX, HTRA2, ACSL4, PLCG2, CREB5, ARCN1, THBS4, ENAH, SRFBP1, ABCE1, MPRIP, HMGN4, PAPOLA, HSPA4, MAN2B2, BTF3L4, LRRFIP1, PABPC4, MARF1, SMC1A, SELENOT, MTRF1L, TTLL5, ARHGAP1, HIPK2, UBQLN1, PPP2CB, LTBP2, LETMD1, DPH3, TMEM88, GMFB, HMGN2, VCP, SLC22A5, NREP, SNRPB2, STK40, NRAP, SMOC2, CSRP3, PDE10A, PMS1, UGP2, ITGA7, PITPNA, MAPKAP1, PDIA6, EGLN1, VEZF1, COQ10B, ARHGEF12, BABAM2, NEO1, PTPDC1, CSE1L, SPCS2, SPPL3, MTMR10, PRKAR2A, TUBG1, TNFRSF12A, STRN, PRCP, OXSR1, ADAM9, PALLD, EPC1, AGPS, RBPMS2, ZBTB1, CISD2, KIF1B, G3BP2, DPT, HLA-DPB1, HBB, PFKP, HSPA5, TNRC6A, RPL7L1, NGLY1, MAPK4, TEK, ANKRD2, SNN, EIF3M, CHORDC1, SDAD1, TRMT6, TESK1, TXNDC12, RXRB, TCP1, TM9SF2, CD55, CTDSP2, SHE, MBIP, COPS3, COL15A1, CAV2, TUSC2, UBAP1, SCPEP1, ILF2, AP3D1, RORA, ITCH, CPE, MYO18B, CRYAB, YES1, CFL2, CLDND1, SLC40A1, PLEKHM2, PLCB4, SNRNP27, GOSR1, LSM12, SCYL1, BROX, E2F4, ATN1, RPRD1A, JPT2, FXR2, NACC1, SOS1, NOLC1, EIF4G1, HSPB8, MYOF, SEL1L, ZNF506, ATF6B, MTHFD2, ERAP1, PPP4R2, HEXA, UTP11, TM2D3, ACTA1, GRN, NFIC, HIVEP1, PPWD1, MTA2, RAMAC, RANBP6, STX7, STAM, HMOX2, VCL, ICMT, GBE1, RXRA, YBX3, SLK, TAF3, DCTN2, MSH3, EDEM3, PHF3, EZR, FADS3, XIRP1, DNM1L, S100A16, SCAP, SPPL2A, RPF2, JAK1, MAP7D3, TAF9B, COPB2, ATP6V0B, CILK1, BCL2L1, ZNF518B, NR3C1, PEMT, SMCHD1, RASA1, PPFIA1, HAT1, MAPKAPK2, ACOT9, PRRX1, EXOC5, ARMC8, PTPRG, ECD, RNF144B, EZH1, SMG1, SH3BGR, TBC1D1, POR, ARRDC4, EGLN3, EBNA1BP2, SLC25A32, KCNJ8, SLC39A7, NAA50, AMD1, FBLN1, LPL, ABI1, SGMS2, DCAF1, HERC4, TRAPPC3, EDNRB, UBE2L3, PIK3R3, SLC44A2, ATM, TMED5, RBBP4, PROSER1, AGO2, GSPT1, SAMD4B, MPV17L2, GRAMD2B, SLC1A3, JPH1, USP38, STRN4, ITGAV, ELOC, FKBP4, RPS6KA2, PHLDB2, GASK1B, ADD3, ARRDC3, BCL2L13, CAPN1, GARNL3, IDH1, MFSD8, ASPN, NAPG, HDAC8, DOCK5, SPTAN1, NIFK, UTP4, ACSS3, NOL10, SRPK1, ATIC, FRS2, PSME4, PTP4A1, LSG1, MKNK2, TRIR, SLC6A8, IDS, USP7, ELOF1, GAPVD1, PNPLA8, CYRIB, OTUD6B, BAP1, MXRA8, APEX1, CBFB, IRF2BP2, POLR2D, NFX1, DGKD, NUP88, FCN3, ASPH, SIK3, HSPB7, TIMP2, SRP54, BCL7B, TPD52L2, SNRPB, LHFPL6, BAG3, MLF2, TRIP10, CLIC4, HDGF, STAG2, DUSP8, MEOX2, PRPF40A, RAP1A, NPC1, ATG9A, MAP3K20, CES1, AHCYL1, TRAPPC9, SORT1, IFI27L2, MIOS, HDAC2, EI24, NOP58, CCDC47, ECPAS, CNDP2, SMARCC2, NAMPT, MAX, OGN, CCT7, SF3B3, EIF5B, SLC2A1, ADSL, PORCN, PSMA2, SLFN5, DNAJB5, MAGT1, HTRA1, ARHGEF9, FAM3C, HSPB1, DIMT1, MOB1A, POPDC1, CCT4, EMP2, STAT1, LRRC8A, CYLD, VPS26A, ERGIC2, DPP9, NPAS2, FUCA2, TBCEL, GXYLT2, TXNDC11, CHMP5, PSMD11, PARVB, SHQ1, ZNF706, PHYHD1, STK39, CBLB, TAPT1, IPO7, CD47, CEP170, FTO, LAMA4, AZIN1, HSPD1, HSF1, PA2G4, PAK2, DDX17, EIF2S1, IFI6, USP22, APOD, PPP6C, PPP2R5A, FAM107A, DPY19L1, MBD4, DHX30, PPP6R2, CLPTM1, UEVLD, ARPP19, NCBP1, MYOT, YTHDF1, NRBP1, HECTD1, DDX52, MDFIC, SNRNP48, SGCE, SULF1, SRSF4, DHX36, ZDHHC21, DIAPH1, ZNF704, DMPK, ABI3BP, EEA1, SENP6, XAF1, CCT5, EDNRA, SLC38A2, FAM222B, TUBGCP4, TIA1, KLHL41, LARS1, MAPK8, HLA-DPA1, OAT, HBEGF, TBK1, HLA-DMA, TINAGL1, DCAF5, SAP18, PEDS1-UBE2V1, CTDNEP1, MACO1, GBF1, SLC33A1, DNAJC16, PSMC5, PLBD1, DNAJB11, EXT1, ATP1A1, TENT2, PTGES3, PPP1R12A, RAB5A, PSMC6, METAP2, MTCH1, SCAF11, CXCL12, HCFC1, EIF5, ZC3H15, AKIRIN1, TNRC6C, OSBPL8, RRAGC, PTPN14, RARS2, MYH10, ATP1B1, SACS, CASZ1, SMPD4, STARD7, PYROXD1, TTC3, PCOLCE2, USP16, FAM3A, RASSF4, CDV3, CREBRF, RAB3GAP1, RAB10, RTL8B, MIEN1, ZNF737, LATS2, TFB2M, PIP5K1C, LIMA1, NID1, RNF126, EFNA5, TMEM184C, CSDC2, RUNX1T1, CIZ1, NCAM1, SRPK2, FARSB, NSDHL, GALNT1, DOP1A, ALG8, RAF1, MTDH, KCMF1, NHERF2, BAG2, WDR75, TMEM259, PREX2, ARL8B, DAPK3, TMTC1, DERL1, PVR, USP47, MCC, EBF2, VPS39, HSPH1, EFTUD2, ELOA, CERK, XIRP2, FLII, MAST2, FBLN2, MFAP4, SF3B1, TBC1D25, WDR41, GNL2, YPEL2, JMJD1C, MTRR, KLF12, DDAH1, FXYD1, WDR43, NFATC2IP, PSME3, RRAS2, RNF213, STRAP, DPAGT1, DYSF, COPS2, THRA, LZIC, CCND1, RELCH, CDC50A, LPIN1, UBE3A, NFIX, POLD2, VPS35L, FLOT1, WBP2, RHBDD1, SLC39A14, BSDC1, ATG3, RABGAP1, DNAJB9, RIPOR1, USP32, TOMM34, EPN1, ST3GAL6, ELAVL1, ITPK1, RGL1, PAPOLG, GYG1, LUM, RFK, MPP3, SET, CHRAC1, TEX261, VPS26C, GPCPD1, MYH6, EXOC4, AKAP8, USP14, PDGFD, LRCH1, CFH, UBXN2B, PAN2, MMGT1, NT5C2, CCT2, SRF, SUPT20H, MBD5, KHDRBS1, NSUN2, CAPRIN1, PSMD3, TOR1AIP1, LTBP4, RLF, CTDSPL, AP2A1, RBM4B, VEGFB, CD74, TRIM55, ABHD5, AASS, PIK3CA, PPP1CA, SLC29A1, SAMD9L, PGAM5, ATF7IP, SPRTN, SPCS3, MED28, CYB5R3, ZDHHC9

Column: Table5.xlsx-Sheet1-28_common_genes
Genes (28): ASPN, KLHL41, MXRA5, NCAM1, HMGN2, FBLN2, THBS4, LUM, CFH, HBB, MYOT, VPS13D, CXCL12, FXYD1, FCN3, ANKRD2, MFAP4, FADS3, HTRA1, OGN, AMD1, NAMPT, IFI44L, SLC38A2, FLNC, GLT8D2, MYH6, LTBP2
